Source: Rummagene, which extracts columns of genes from supplementary tables. Genes are given as human symbols even where the study used another organism, and not in the table's order.

Genes (568): CRIP1 SFN EIF2AK3 SMAD3 G0S2 POU4F1 HSPA1A NACC2 IFNG DDIT3 AEN SELENOK AKT1 CUL4A CREB3L1 SGPL1 PPP1R13B MFF LRRK2 SKIL ITGAV BIRC6 HIP1 DYRK2 PPIA UBB XBP1 STK3 ZSWIM2 NOC2L NOX1 SIVA1 IFI27 DEPTOR FGG TRAP1 TNFRSF12A GRINA BBC3 NOL3 IL19 CUL5 PLAUR TRIM39 TNFRSF10C JUN PIK3R1 GDNF COA8 GSK3A FAIM2 IL1B IL4 MAEL PAWR TYROBP UACA BIK DDX3X BMPR1B STRADB PRKCD EDA2R TRAF2 FGF10 CASP1 CIDEB APAF1 EP300 ACKR3 SSTR3 WNT4 WWOX IL2 GNAI3 ITGA6 CDIP1 HIPK2 RPL11 INHBB NHERF1 PPARD YBX3 ARL6IP5 EPO PARP2 SFRP1 RB1 CD28 BID MIF OPA1 NFE2L2 PAK5 HMGB2 TMEM102 RFFL MCL1 TAF9 FGA ZNF385A IL12A SNAI1 MNT PHLDA3 INS RTKN2 HIC1 TAF9B SERPINE1 NFATC4 BCL3 BRSK2 FAM162A GZMB BOK PLSCR3 CRADD UMOD MAP2K5 HINT1 ATM TFDP2 CCAR2 RHOT2 SP100 CREB3 CFLAR BECN1 DDX5 COL2A1 FADD STK24 DIABLO TMC8 CRH MOAP1 IL7 GHITM ITGAM ARMC10 RELA RPL26 DAPK3 TMBIM1 DPF2 S100A9 PINK1 ATF3 PTPMT1 CUL1 TRAF7 ZC3HC1 CASP8 BCL2L1 BNIP3 CUL2 RTL10 NKX3-1 SERINC3 ATP5IF1 FAF1 TLR4 PHIP NUPR1 IL1A CX3CR1 SEPTIN4 BMP5 SLC35F6 TRADD NGF USP28 PTPN1 TM2D1 BCAP31 DAPL1 ACVR1 NCK2 CD3E HSPA1B E2F2 PTTG1IP MDM2 SOD1 CEBPB CLU SELENOS TICAM2 PRDX2 HYOU1 BAD BNIP3L TGFBR1 NONO POU4F2 SIAH2 VDAC2 E2F1 MPV17L TP63 PML DNAJA1 CD44 YAP1 TNFRSF25 ZNF622 BAG6 MUL1 HIPK1 NOS3 RIPK1 SHISA5 AGT CHCHD10 CD38 DNM1L SENP1 PTH TPD52L1 DCC IGF1 PMAIP1 BDKRB2 UNC5B ACAA2 CASP4 TMEM109 IL33 LGALS3 CCK SIAH1 RNF41 CASP5 PPP2R1B ITPRIP FIS1 PPM1F THBS1 PDCD5 MAPK9 FAS GATA1 CD24 DBH UBQLN1 ZNF385B CX3CL1 PDCD10 IFI6 MAPK8 BAX DDIT4 CASP2 RET RNF186 INHBA TP73 DELE1 BCL2 FASLG TGFB2 FBH1 TOPORS JMY CYLD PDK1 NLE1 SNW1 GSDME PTPRC PDCD6 TNFRSF1A IFI16 JAK2 FSTL1 KRT18 TNFRSF10B DNAJC10 BAG5 QARS1 RPS6KB1 YWHAZ ENO1 ERBB3 CTSC HRK HIF1A BLOC1S2 MAPK8IP1 RPS7 PELI3 HTT CSNK2A1 TNFSF10 IL20RA BCL2L12 PSEN1 MLLT11 KITLG SRC RPS3 HGF BDNF EYA1 DIDO1 BMP4 PLAGL2 BCL2L14 ERN1 DDIAS CD74 NDUFS3 GGCT IKBKE SGMS1 FASTK ZNF205 GCLM PTEN ATP2A1 RNF34 SCRT2 ERN2 ITPR1 MAPK8IP2 BRCA2 PPP3R1 ATP2A3 PARK7 NMT1 ADORA1 IL6R UBE2K PPIF TMEM14A WDR35 DAP GSK3B POLB NME5 GABARAP EYA4 IFNB1 BCL2A1 PRKDC TGFB1 ITM2C GPX1 DAP3 P4HB PRKRA DAPK2 SFRP2 PEA15 MARCHF7 PRKN FEM1B HERPUD1 URI1 PDX1 RRP8 PDIA3 GSTP1 PPP3CC NGFR ABL1 FAIM FGFR3 CSNK2A2 CASP3 ZMYND11 CASP8AP2 YWHAQ STK4 MYBBP1A FZD9 RPS27L CASP12 TXNDC12 PIH1D1 PDK2 CAAP1 TNFAIP3 VNN1 CDKN1A CTTN MAP3K5 TMEM117 NCK1 HIP1R DAB2IP LY96 RNF183 TRIB3 P2RX4 TICAM1 RBCK1 ARRB2 MAZ TCF7L2 FIGNL1 CDKN2D STYXL1 GPER1 ICAM1 CUL3 CXCL12 SHH TIMP3 TRIAP1 TNFSF12 MELK RHOT1 PAK2 TRIM32 RACK1 SOD2 KDM1A CD14 CD70 BCL2L2 CHAC1 BAG3 KRT8 HNRNPK TMEM161A MLH1 MAPK7 DEDD2 UBE4B SFPQ GATA4 ING2 DDX47 ASAH2 PCGF2 CSF2 P2RX7 GNAI2 PPP1R15A ERCC6 MAGEA3 FNIP2 TNF BCL10 TERT CD27 CHEK2 SYVN1 AVP TFPT NANOS3 FGFR1 MSH6 MKNK2 TNFRSF1B PIAS4 PDPK1 GSKIP PF4 SNAI2 INCA1 STK25 CD5 IFI27L2 SST ERO1A IVNS1ABP PTPN2 FBXW7 CIB1 TRAF1 STK11 BCLAF1 HYAL2 TNFRSF10A SLC25A5 PRKCA ELL3 NR4A2 PLEKHF1 TMBIM6 FXN SH3RF1 MSH2 CYP1B1 PPP1CA TIMM50 APPL1 MSX1 LTBR MUC1 HRAS FGB HSPB1 NDUFA13 YWHAE PYCARD TLR3 SORT1 ING5 PSMD10 PARP1 BCL2L10 PSME3 EYA2 PRELID1 HMOX1 YWHAG PTGIS PRODH ATF4 EPHA2 ACVR1B RAF1 BRCA1 DEDD ERP29 YWHAB SCN2A ANXA6 FHIT CAV1 CASP9 AR IFI27L1 AGTR2 CTNNA1 BTK BMF GFRAL TP53 ZDHHC3 LGALS12 CTH SIRT1 HDAC1 SGPP1 NBN BAK1 S100A8 YWHAH CASP10 USP47 AIFM1 TPT1 FYN NOG EYA3 RIPK3 STX4 DAXX ARHGEF2 MMP9 LCK PIDD1 PERP BCL2L11 SCG2 AATF SRPX DAPK1 TFDP1 TP53BP2 MADD RB1CC1 HTRA2
Column: 12672_2025_2622_MOESM8_ESM.xls-Table_S1-Table_S1_List_of_PCD_related_genes

Genes (51): HMGB1 GSDMD NLRP7 GSDMC TNF CHMP3 TIRAP CHMP7 TP53 CASP4 PJVK CASP9 BAK1 NLRP6 NOD2 NLRC4 CHMP2B CHMP2A NLRP2 SCAF11 ELANE CHMP6 CASP8 NLRP3 NLRP1 IL1A PYCARD CYCS CASP3 IL18 GPX4 TP63 NOD1 IL6 PLCG1 AIM2 CASP5 GSDME IRF2 CHMP4B CHMP4C GZMB CASP6 CHMP4A GSDMA CASP1 IRF1 PRKACA IL1B BAX GSDMB
Column: 12672_2025_2622_MOESM8_ESM.xls-Table_S1-Unnamed_1

Genes (87): SLC1A5 FDFT1 EMC2 NCOA4 ATG7 MAP1LC3B CARS1 SLC11A2 AKR1C1 SLC40A1 PROM2 ACSL5 SLC7A11 MAP1LC3C SAT1 FTMT KEAP1 RPL8 ALOX15 IREB2 ALOX5 PTGS2 LPCAT3 ACSL1 ABCC1 CD44 SAT2 TP53 ZEB1 ACSL3 AKR1C3 SLC39A8 TFRC CHAC1 ACSF2 HSBP1 AKR1C2 ACACA PCBP1 OTUB1 ACSL4 GSS NOX1 FADS2 SLC39A14 PGD CISD1 ACO1 SQLE CBS PHKG2 SLC3A2 ATG5 FTH1 CYBB FTL BACH1 G6PD GPX4 TF PRNP AIFM2 NQO1 GCLM NFS1 PCBP2 CRYAB HSPB1 ATP5MC3 FANCD2 MT1G VDAC3 HMOX1 VDAC2 CS NFE2L2 HMGCR GLS2 DPP4 ACSL6 ALOX12 PEBP1 GOT1 GCLC MAP1LC3A CP STEAP3
Column: 12672_2025_2622_MOESM8_ESM.xls-Table_S1-Unnamed_2

Genes (365): EXOC8 CLN3 POLDIP2 RHEB HSP90AA1 DCN SREBF1 VPS26A SVIP TMEM39B CLEC16A ATM SYNPO2 OPTN MFSD8 TIGAR NEDD4 PRKAB2 PIK3C2A SPTLC2 PRKD1 MID2 EIF4G2 MAPT ATP6V1B2 MTDH SMCR8 RNF5 HTT RNF152 PLK2 USP10 EIF4G1 LARP1 MTMR4 FTL HMGB1 LEP SESN2 FEZ1 CAMKK2 DAPL1 EXOC4 GATA4 EEF1A1 KLHL22 IRGM RIPK2 KDM4A STAT3 PIK3CB SNRNP70 DDRGK1 WDR81 HDAC6 HIF1A CALCOCO2 LEPR MTMR9 BNIP3 CSNK2A2 NUPR1 CLU KAT5 DRAM1 FBXL2 RRAGB NOD2 SMG1 ATG2A TPCN1 ATP6V1C1 RMC1 ZMPSTE24 FOXK1 MT3 LRSAM1 CDK5R1 ATG2B BECN1 UVRAG GPR137B PINK1 WASHC1 UFC1 NRBP2 TBC1D14 BCL2 TMEM150B PIK3C3 ATP6V0B TRIM38 SNX6 MCL1 ATP6V0C ATP13A2 TMEM150A CTSA MTCL2 SREBF2 LACRT FBXO7 TRIM22 ATP6V0A1 USP13 RAB8A TBC1D25 IL10 RAB3GAP2 NOD1 GSK3A MAP1LC3C UFL1 ATP6V1G2 WDR6 NPRL2 KEAP1 FEZ2 FOXK2 SH3BP4 EPM2A LAMTOR3 ABL2 KDR TICAM1 ATP6V1D ATP6V1H SLC38A9 TAB2 TLK2 SEC22B GPSM1 BCL2L11 ABL1 RETREG3 RALB RRAGA RASIP1 TMEM59 PRKN CTTN PYCARD BOK LAMTOR5 TOMM7 TRIM8 TP53INP2 PRKAA2 GOLGA2 LAMTOR4 IFNG TRIM68 SCFD1 VPS13D PRKACA GAPDH TRIM13 UBQLN2 FLCN PLK3 WDFY3 LAMTOR1 SQSTM1 BNIP3L NCOA4 HUWE1 MAPK3 BAG3 SCOC DAPK3 MEFV TMEM39A MTMR3 AMBRA1 TBK1 LAMP1 TREM2 MFN2 STING1 RETREG1 KLHL3 OSBPL7 CASP3 ZKSCAN3 SIRT1 PIP4K2C ATG7 ATP6V1E1 IFI16 WAC TRIM27 TRIML1 TRIB3 C9orf72 ATP6V1G1 WIPI2 DAPK2 ATG14 TRIM5 FBXW7 HSPB8 SNX32 ERN1 ATP6V0E2 LAMP2 TRIM14 ATP6V1E2 VPS26B ACER2 TEX264 FOXO1 SPTLC1 ATF6 TRIM6 BAD CASP1 ORMDL3 ATP6V0D2 PRKAG1 ADRB2 VPS13C MAPK8 MTMR8 IKBKG LZTS1 UFM1 RRAGD ERCC4 TRIML2 SIRT2 DHRSX RPTOR HSPA8 TMEM150C PIM2 SNX5 CAPN1 PRKAB1 IL4 MTCL1 ADRA1A ROCK1 RRAGC TSC2 PRKAG3 IL10RA WDR24 TPCN2 NPC1 DAP TP53 CHMP4A MET RAB39B DNM1L LAMP3 MAP3K7 BMF ATG101 MAP1LC3A AKT1 CDK5 ATP6V1A MTM1 ULK1 ELAPOR1 FTH1 RB1CC1 UCHL1 FYCO1 PAFAH1B2 STK11 UBQLN4 HSPB1 HTRA2 MTCL3 CISD2 USP36 PIP4K2B MAP1LC3B USP30 TRIM21 ATG13 TAB3 WDR41 USP33 RNF41 HAX1 ATG5 TRIM65 KIF25 RAB7A GSK3B DEPP1 PTPN22 LRRK2 ATP6V0E1 UBQLN1 LGALS8 SESN1 LAMTOR2 ATP6V1C2 HERC1 PIK3CA DRAM2 HGF GPR137 PSAP TRIM34 EP300 NLRP6 SH3GLB1 PJVK PARK7 GBA1 PIK3R2 EXOC7 RAB3GAP1 SNCA MAPK15 ATP6V0A2 PHF23 EEF1A2 EIF2AK4 STUB1 VPS35 FOXO3 AUP1 PIP4K2A SESN3 ATP6V0D1 CDC37 DAPK1 ATP6V1B1 HTR2B SUPT5H PLEKHF1 HMOX1 PHB2 EXOC1 RUBCN MTOR TSC1 ITPR1 KAT8 CAPNS1 FZD5 ZC3H12A CHMP4B TFEB RUFY4 STBD1 GFAP MLST8 GNAI3 QSOX1 VDAC1 UBA5 TSPO PRKAG2 DEPDC5 CPTP DDIT3 TP53INP1 PRKAA1
Column: 12672_2025_2622_MOESM8_ESM.xls-Table_S1-Unnamed_3

Genes (94): IFNGR2 IFNG CAMK2B AIFM1 STAT5A VPS4A CHMP2B GLUD2 ALOX15 RNF31 CHMP2A FADD HSP90AA1 PPIA SHARPIN VDAC2 IL33 CFLAR STAT5B PLA2G4A ZBP1 IFNGR1 STAT1 TLR4 JAK2 FTH1 BIRC3 CHMP4C VDAC3 CHMP5 RIPK3 FTL IFNAR2 TNFSF10 FAS USP21 CHMP4B XIAP CHMP7 TNFRSF1A JAK3 STAT2 CHMP1A TYK2 HMGB1 JAK1 CASP1 STAT4 STAT3 PARP1 CHMP6 RIPK1 VDAC1 TICAM1 PYCARD MLKL FASLG TRAF5 CAPN1 SQSTM1 TNF PPID MAPK8 EIF2AK2 IFNB1 CYLD TRADD TRPM7 RBCK1 TNFRSF10B BIRC2 TLR3 IRF9 TNFAIP3 CASP8 NLRP3 IL1B IL1A BID STAT6 CYBB GLUD1 DNM1L CHMP4A SMPD1 PGAM5 TRAF2 FAF1 CAPN2 TNFRSF10A BCL2 SPATA2 IFNAR1 BAX
Column: 12672_2025_2622_MOESM8_ESM.xls-Table_S1-Unnamed_4

Genes (19): ATP7B LIAS FDX1 MTF1 LIPT1 NLRP3 CDKN2A SLC31A1 LIPT2 PDHA1 DBT DLST PDHB NFE2L2 DLAT DLD GCSH GLS ATP7A
Column: 12672_2025_2622_MOESM8_ESM.xls-Table_S1-Unnamed_5

Genes (6): ADPRS HSPA1A AIFM1 MIF RNF146 OGG1
Column: 12672_2025_2622_MOESM8_ESM.xls-Table_S1-Unnamed_6

Genes (12): ATG7 BECN1 CYBB RUBCN RHOA MYH14 CDC42 CDH1 ATG5 UVRAG CTNNA1 RNF146
Column: 12672_2025_2622_MOESM8_ESM.xls-Table_S1-Unnamed_7

Genes (7): SLC8A1 CAMP MIA PADI4 ELANE MMP1 MPO
Column: 12672_2025_2622_MOESM8_ESM.xls-Table_S1-Unnamed_8

Genes (219): CTSA BORCS5 LAPTM4A CLN5 MILR1 MFSD8 BORCS6 GATA2 IGF2R BLOC1S2 CTSO CTSH SNAPIN NEU1 M6PR IDS SNX16 LGMN DEF8 GGA2 FTL GCC2 CLTC SNAP23 KIT ARF1 NDEL1 VPS33A ATP6V0D2 IDUA GLB1 PIK3CG DNASE2B PIP4K2B PIP4K2A AP1G1 SPAG9 SCARB2 PSAP BLK AP1M2 HEXB CBL ENTPD4 RUBCNL SORL1 AP3D1 NR4A3 FERRY3 ATP6V0C FGR VPS33B ABCA2 SUMF1 GALNS CLTA ACP5 AGA CTSG AP4M1 ATP6V0A4 AP1S2 AP3S1 LAT2 GM2A HMOX1 SGSH CD68 CLNK ATP13A2 ATP6V1H FTH1 LAMTOR1 PLA2G15 GNPTG PLEKHM1 GLA SORT1 LAT RAB3A GGA1 CTSF SQSTM1 STXBP1 NPC1 MT3 LAMP1 STXBP2 ARSB TSLIG3A ACP2 BTK NAGA LYN FOXF1 CLTB HGSNAT IL4R FUCA1 CTSW AP1S3 CD164 NCOA4 FLCN PIK3CD VAMP7 VAMP8 SLC11A2 NAGPA LAMP3 LAPTM4B NEDD4 HYAL1 GAB2 ATP6V0D1 AP3B1 ZFYVE16 MAP6 ATP10B ATP6AP1 ABCB9 SYTL4 TMEM106B HGS PTGDR MAP1LC3A IL13RA2 LAMP2 SLC17A5 NAGLU DNASE2 PPT1 RAC2 PPT2 SLC11A1 ATP6V0A1 PLEKHM2 AP4S1 TPP1 UNC13D AP1B1 CTSZ MRGPRX2 CPLX2 S100A13 AP3M2 GUSB HEXA AP1S1 MAN2B1 MANBA FER IL4 CLN3 PSAPL1 CD300A CLU CD63 CTSB LIPA AP1M1 ARSG CLTCL1 SNX4 CTSV HPS6 ARSA AP4E1 GBA1 PIK3C3 MYH9 LGALS9 CTNS FES CTSC HSPA8 TFEB VPS4A CTSD AP3S2 CTSS NAPSA GALC CHGA PLA2G3 LAPTM5 CD84 SMPD1 CTSL SPHK2 ADGRE2 AP3B2 KIF1B CTSE KXD1 IL13 HDAC6 MCOLN1 PDPK1 BLOC1S1 PTGDS NPC2 GGA3 GNS GAA RAB34 RAB7A PIP4P1 AP4B1 AP3M1 ATP6V0A2 CTSK GNPTAB ASAH1 SYK LRRK2 ARL8B ATP6V0B TCIRG1
Column: 12672_2025_2622_MOESM8_ESM.xls-Table_S1-Unnamed_9

Genes (6): NFKB1 RELA CA9 IKBKB CHUK IKBKG
Column: 12672_2025_2622_MOESM8_ESM.xls-Table_S1-Unnamed_10

Genes (23): CXCL8 PRKCA CDK6 TLR2 NOX4 MYD88 TGFB1 NOX3 CXCL1 PADI4 CTSG PRKCZ GSDMD PRTN3 MMP9 CSF3 NOX1 PLA2G7 AGER ELANE MPO HMGB1 PRKCB
Column: 12672_2025_2622_MOESM8_ESM.xls-Table_S1-Unnamed_12

Genes (35): HSP90AA1 CD8B CASP1 BAX GNPTAB IFNG ATG5 IFNB1 IL6 IL10 TLR4 ENTPD1 MYD88 LY96 IFNGR1 IL17A CXCR3 PDIA3 TNF CD4 CD8A HMGB1 PIK3CA PRF1 IL1B FOXP3 NT5E NLRP3 IL1R1 CASP8 IFNA1 IL17RA CALR P2RX7 EIF2AK3
Column: 12672_2025_2622_MOESM8_ESM.xls-Table_S1-Unnamed_13

Genes (321): CASP10 CDCP1 BAG1 DAPK2 CDK11B YAP1 SHC1 HTRA1 ETV4 TNFRSF12A CEACAM1 PIK3CG PIK3CA TGFB1 CSPG4 PHLDA2 SIK2 SP1 CDH3 FN1 CD151 TSG101 IL1RAP RAC1 BID PIN1 IFI27 DOCK1 THBS1 KL ABHD4 PTK2B NOX4 ANGPTL4 CLDN1 TIMP1 CEACAM3 AR CPEB2 STK11 MTOR PPP2R1A PLAUR S100A4 ZBTB7A PRKCA BRCA2 EEF2K PAK4 MAVS CSNK2A1 EPHA2 ARHGEF7 RHOG LATS1 CDKN1B CD63 CDK11A DAPK1 PAK2 CTNND1 SIRPA SDCBP CRYAB CBL ELK1 KRAS BCL2L15 SNAI2 SPINK1 SERPINA1 LPAR1 RIPK1 FASN BAK1 PLAT STAT3 PRP4K HMCN1 ITGA8 KDR LGALS3 PDGFB CFLAR PTPN11 MYBBP1A PLG TWIST1 PIK3R3 MMP9 RBL2 NOTCH1 MNX1 MDM2 MMP13 PDGFRB LGALS1 GLI2 CDKN1A CEACAM5 EDA2R LAMB3 UBE2C ABHD2 CCN1 MAPK11 EEF1A1 AKT2 CCND1 CASP8 CXCL12 CDH1 BMP6 BCAR1 PTRH2 IGF1R PLK1 CD24 TLE5 ITGB4 BST2 TLR3 HRAS ITGA5 BRMS1 CAV1 PDK4 PAK3 GDF2 MYH9 SPIB ITGA6 BAD HAVCR2 CEBPB PTK6 EIF2AK3 HIF1A APOBEC3G RAF1 CCAR2 PARP1 AKT1 LAMA3 PIK3R1 SKP2 ZEB2 INHBB HK2 CEACAM6 BCL2L11 PRKACA BMF RPS6KB1 PLAU PRKCQ OLFM3 ANKRD13C VEGFA CCDC178 EZH2 RHOB PPP2R5A CPT1A ERBB2 ITGB1 COL4A2 CASP3 SIRT3 NTRK1 LTF MEGF11 SEMA7A TP53 KLF12 PRDX4 HMGA1 DAP3 ABL1 FGF2 YWHAZ CASP9 MSLN PPP2CA SMAD4 PBK NOTCH3 EGFR MAPK8 IQGAP1 NTF3 CD44 RB1 MCL1 NTRK2 CLU PTGS2 IL17A ZNF304 BNIP3L BAX CYCS BDNF CCN2 ITGA4 CTNNB1 ANGPTL2 NQO1 KDM3A ILK TRAF2 ITGB3 RAD9A SATB1 CD36 MGAT5 MTA1 BNIP3 MAPK3 FAS SLC2A1 PTK2 MAPK1 GLO1 BIRC5 BCL2 AKT3 CDH2 HRC MUC1 TLE1 PPP1R13B SFN IGF1 ATF4 PPP2R2D GLUD1 GRHL2 CALR CASP6 LTB4R2 TCF7L2 CCN6 CDKN2A SRC CCR7 EPHB6 ITGA3 PIK3CB EGF SIRT1 EDIL3 TLN1 BRAF RHOA ITGA2 MYO5A HMOX1 CXCR4 IL6 ELANE RANBP9 SESN1 TPM1 E2F1 TUBB3 TNFRSF10B TRIM31 CEMIP MAP2K1 NFE2L2 CDKN3 SESN3 BCL2L1 MMP2 ITGAV MMP11 PRKCI LMO3 ANXA5 TNFRSF1A HSP90B1 TNFSF10 PTPN1 ZNF32 MTDH SESN2 PYCARD LAMC2 FADD VPS37A COL13A1 ZEB1 ROCK1 NRAS PPARG XIAP FASLG SOD2 MYC RELA VTN PDCD4 ITPRIP NAT1 SIK1 CTTN PIK3R2 CXCL8 PTEN LRP1 PPP2R2A BIRC3 ADCY10 HGF AFP PAK1 PTHLH MET BSG CHEK2
Column: 12672_2025_2622_MOESM8_ESM.xls-Table_S1-Unnamed_14

Genes (65): XBP1 EIF2S1 SSTR3 LCK SSTR5 INSRR DSTYK TAAR5 CASP4 CASP9 ITPR3 DDIT3 ADGRG1 UQCRC1 GPR153 PHB1 CDK4 CFD MAPK1 PRKACG GPR15 PEBP1 RGR TP53 NFKB1 PPP3CA NT5C CASP3 RYR2 HACD2 USP10 MAPK14 PDCD5 ATP23 CDKN3 MYLK HSPA5 PDCD6IP AKT1 HSPB8 ERN1 CAMK2B CCR4 TNFRSF19 PI4KB PRAG1 RNF181 TAAR9 UBE2U RYR1 CSF1 CTDSP2 MKNK2 LPAR1 MAPK8 MCU MARK4 IGF1R PLPP2 PRKAG3 CASP7 ATF6 G6PC2 TNK2 MAP2K2
Column: 12672_2025_2622_MOESM8_ESM.xls-Table_S1-Unnamed_15

Genes (7): CSNK2A1 MET ARF6 GIT1 RAC1 PFKFB3 MTOR
Column: 12672_2025_2622_MOESM8_ESM.xls-Table_S1-Unnamed_16

Genes (23): LPAR2 GZMB KIF2C CTTN MTUS2 MTOR CTNNA1 ROCK1 EZR FOXO1 RHOA AURKA PIKFYVE CXCL8 MAP1LC3A MRTFA AR PCK2 MCOLN1 DIAPH1 PTK2 TP53 TNFSF10
Column: 12672_2025_2622_MOESM8_ESM.xls-Table_S1-Unnamed_17

Genes (5): TFRC PGK1 PLAU GNG5 CD46
Column: 12672_2025_2622_MOESM8_ESM.xls-Table_S2-Table_S2_Model_gene_primer_sequence

Paper: PMC12120098
